Paper: PMC8669028
Gene lists read by software from the paper's tables and supplementary files (Rummagene). Names were converted to human gene symbols, whatever the organism studied; row order is not kept.

Column: 41467_2021_27472_MOESM4_ESM.xlsx-Fig_1b-Gene
Genes (430): FAM186A EPPK1 CHST8 CACNA1B KIT GLDC WDR72 CAPN13 CCND3 SFXN1 ASXL1 AHNAK OR13H1 LRP1B SLC4A2 LRP2 NBPF1 SMC1A PUF60 CCDC60 CCDC141 ARHGEF10L EYS SRSF2 WT1 OR2M2 PTPN14 NTRK3 MYO5B RB1 KIAA1549 KLHL29 A1CF SH3KBP1 DCHS2 RTL1 SMOC2 GRM3 CCDC88C BBS12 DNAH5 SMG1 TEX15 KCNK13 MASP1 EPHA7 CHD4 BOC UBR5 MTMR3 CAMK1G OGG1 APOB MT-ND5 ATP2B2 KAT2A NOTCH1 SEMA3A CHD7 TRPM1 CREBBP STAG2 ZFHX3 STAT5B RYR3 WNK3 SETD2 ATG4C MED13 TTBK1 LUC7L2 SLC34A1 MORC3 NEBL CIC FGD6 FANCA KDM3B VPS13C ANO3 RANBP17 GPR6 MT-ND2 ETV6 AS3MT ATRX CACNA1A BTBD2 CPT1A SIDT2 KMT2C THRAP3 SMR3B SORCS3 NHS TRPM3 EPHA2 KDM5B MED12 GPR156 KDM5C MSH4 SPEG PLEKHH1 RYK LOXHD1 CROCC SCML2 MYC RNF213 CADM2 MYO3A ATP6V1C1 ATM RIF1 FLNB CFAP20DC SCARF2 JAK2 ADAMTSL1 SLAIN1 POTEE SNCAIP DMBT1 COL19A1 PDGFRB SLC27A6 GATA2 EP300 IZUMO1R TTN CALR NECAB2 NOTCH2 KIF26A BRCC3 ERBB4 NR1H4 PCDH1 TP53 DOP1A UNC5B CNTN4 MUC16 GRIN2B ATRNL1 NALCN NRK DMD KMT2B PXDNL WNK1 PTCH1 XIRP1 BRAF THSD7B CYP4A11 CBFB U2AF2 NAV3 DIS3 TUSC3 MYB COL6A6 DNMT3A CSF3R TOP3B CNTNAP3B PTEN MGA PLXNA4 SHROOM2 FAT4 SPEN EP400 JAG2 DAXX ADAMTS16 CSMD2 CD74 GJB5 PEAR1 IDH2 CTCF ABCA4 KRAS IDH1 KCNU1 ACAN TRRAP CSMD1 DDR2 CBLB CD44 DIAPH2 ADAMTS17 TET3 MT-ND4 TAF1L KMT2E CUX1 HUWE1 PDS5B SGSM1 BRWD3 PHACTR1 MYH13 SETD1B WDFY4 TCHH MXRA5 CCDC30 MT-ND6 AGBL1 MT-ND1 BMPER EPHA3 RIT1 MYOM3 ARID1A NOTCH3 FER1L6 KCNJ6 XIRP2 CELSR2 TMCO5A FAM135B FILIP1 MYO6 SMC3 PPIC ITGA2 FREM1 TENM2 TMEM132C CDH18 FRYL RELN FAM47A PTPN11 EZH2 DYSF ZRSR2 ROS1 EPHA10 ZNF687 TPRG1 HUNK SEMA4A FLT3 ARID2 BRINP3 DDX41 SAP130 SI NPM1 SERPINI1 KPNB1 ASB4 MAMLD1 ADGRA2 SYCP2 SETBP1 ASXL3 OR2T35 LRRC15 GNAS KMT2A DOT1L PRKAG3 DLC1 CECR2 CACNA1E GRID1 MT-CYB SORCS2 CNTN6 TUBA3C MRE11 MAP2 HECW1 LAMB4 CLCA2 FBXO34 LAMA2 TNFRSF11A DOCK4 ATG2A FCGBP ENTPD1 ZNF518B NF1 PRPF40B CTNND2 FAT1 DOCK2 IGFN1 LRBA CADPS CDKN2A RET MBD1 SUZ12 NRXN3 SF3B1 CACNA2D3 EED SH2B3 IKZF1 NR2E1 IQCN KCNH7 BAHCC1 TET2 GIGYF2 NSD1 DNMT3B SEMA5A ABL1 CEBPA RIMS1 HNRNPK GIT2 EPB41L3 RUNX1T1 GRIN2A PCSK5 ROBO1 CNTNAP5 DPF2 SUSD5 YLPM1 BMP2K XKR4 U2AF1 GLIS3 SLC24A4 KIF2B TRPC1 BCORL1 TET1 RUNX1 ADAMTS12 CENPF NID2 ATG2B TBL3 MYH1 MTA2 UBR1 PAPPA2 FBXW7 NRAS CMYA5 WAC FLG TNC DOCK6 KDM6A DGKI PKD1L2 DSCAM FBLN2 GOLGA4 COL21A1 CBL H3C3 C6 CLEC18B ZFHX4 JAK3 MUC17 GBP4 EFCC1 NUTM1 FANCI FAM111A FOXP1 DRD1 PTPRT IGF2BP3 RAD21 FLNC TSHZ2 NLRP1 DNAH9 DIO2 SCN1A GJA8 RBBP4 KDM5A DUOX1 POLQ NFE2 PLPPR4 EGFR NBEAL2 BCOR FREM3 ZFP42 MGAM SRCAP SOS1 ABCG8 GRIK2 TMC3 PPP1R3A GNAI2 HERC1 HTR4 NBEAL1 PLCE1 TNS1 MYO1A MPL SSC5D PVRIG PHF6 MEGF10 TEKT4 COL12A1 MT-ND3 STAG1 MYH14 GABRB3 H1-2 SDK1 ADCY8 CLPX TCERG1L

Column: 41467_2021_27472_MOESM4_ESM.xlsx-Fig_2a-gene1; 41467_2021_27472_MOESM4_ESM.xlsx-Fig_2a-gene2; 41467_2021_27472_MOESM4_ESM.xlsx-Supplemental_Fig_3a-gene1; 41467_2021_27472_MOESM4_ESM.xlsx-Supplemental_Fig_3a-gene2
Genes (29): KMT2A GATA2 DNMT3A STAG2 WT1 SRSF2 NRAS NF1 PHF6 CEBPA CBL KRAS BCOR RAD21 EP300 ETV6 TET2 MYC TP53 EZH2 U2AF1 RUNX1 SF3B1 IDH2 IDH1 PTPN11 ASXL1 KIT NPM1

Column: 41467_2021_27472_MOESM4_ESM.xlsx-Fig_2b-gene_1; 41467_2021_27472_MOESM4_ESM.xlsx-Supplemental_Fig_3b-gene_1
Genes (14): IDH1 PTPN11 DNMT3A WT1 NRAS U2AF1 IDH2 SRSF2 NPM1 KRAS STAG2 SF3B1 TET2 RUNX1

Column: 41467_2021_27472_MOESM4_ESM.xlsx-Fig_2b-gene_2; 41467_2021_27472_MOESM4_ESM.xlsx-Supplemental_Fig_3b-gene_2
Genes (19): U2AF1 ASXL1 SRSF2 WT1 KIT TP53 KRAS PTPN11 CEBPA DNMT3A KMT2A IDH2 RUNX1 NRAS STAG2 IDH1 SF3B1 TET2 BCOR

Column: 41467_2021_27472_MOESM4_ESM.xlsx-Fig_2c-gene_1
Genes (20): KIT CEBPA STAG2 DNMT3A NRAS SRSF2 GATA2 IDH1 PTPN11 NPM1 NF1 ASXL1 SF3B1 TET2 TP53 CBL IDH2 RUNX1 WT1 KRAS

Column: 41467_2021_27472_MOESM4_ESM.xlsx-Fig_2c-gene_2
Genes (23): ASXL1 KIT SRSF2 RAD21 TP53 KMT2A IDH2 PTPN11 WT1 TET2 GATA2 U2AF1 PHF6 NPM1 CEBPA IDH1 BCOR RUNX1 KRAS STAG2 DNMT3A SF3B1 EZH2

Column: 41467_2021_27472_MOESM4_ESM.xlsx-Fig_3b-Mutated_Gene; 41467_2021_27472_MOESM4_ESM.xlsx-Fig_3c-Gene; 41467_2021_27472_MOESM4_ESM.xlsx-Fig_3d-Gene; 41467_2021_27472_MOESM4_ESM.xlsx-Fig_3e-Gene; 41467_2021_27472_MOESM4_ESM.xlsx-Fig_4a-Gene_1; and 4 more
Genes (27): KRAS WT1 GATA2 KIT BCOR NF1 IDH1 CBL TET2 ETV6 RUNX1 SF3B1 IDH2 JAK2 SRSF2 ASXL1 U2AF1 PTPN11 DNMT3A PHF6 NRAS RAD21 EZH2 STAG2 CEBPA TP53 NPM1

Column: 41467_2021_27472_MOESM4_ESM.xlsx-Fig_3c-label
Genes (9): TP53 NPM1 ASXL1 STAG2 IDH2 IDH1 TET2 DNMT3A SF3B1

Column: 41467_2021_27472_MOESM4_ESM.xlsx-Fig_3e-label
Genes (16): ETV6 BCOR RAD21 STAG2 PHF6 ASXL1 PTPN11 SRSF2 NF1 GATA2 NRAS TP53 JAK2 TET2 WT1 CBL

Column: 41467_2021_27472_MOESM4_ESM.xlsx-Fig_4b-Gene_1
Genes (11): NPM1 IDH2 WT1 NRAS GATA2 PTPN11 DNMT3A RUNX1 RAD21 IDH1 TET2

Column: 41467_2021_27472_MOESM4_ESM.xlsx-Fig_4b-Gene_2
Genes (12): ASXL1 CEBPA GATA2 PTPN11 NPM1 RUNX1 IDH1 TET2 KRAS DNMT3A SRSF2 IDH2

Column: 41467_2021_27472_MOESM4_ESM.xlsx-Fig_4d-Gene
Genes (23): RUNX1 TP53 PHF6 NPM1 CEBPA SRSF2 WT1 IDH2 IDH1 GATA2 SF3B1 PTPN11 TET2 NRAS KRAS DNMT3A EZH2 KIT U2AF1 BCOR RAD21 STAG2 CBL

Column: 41467_2021_27472_MOESM4_ESM.xlsx-Fig_6b-Mutated_Gene; 41467_2021_27472_MOESM4_ESM.xlsx-Fig_6d-Mutated_Gene; 41467_2021_27472_MOESM4_ESM.xlsx-Supplemental_Fig_8b-d-Mutated_Gene
Genes (11): NRAS IDH2 TP53 TET2 DNMT3A KRAS PTPN11 U2AF1 SRSF2 IDH1 NPM1

Column: 41467_2021_27472_MOESM4_ESM.xlsx-Fig_6c-symbol
Genes (18): SRSF2 IDH2 GATA2 NPM1 U2AF1 DNMT3A KIT NRAS PTPN11 TP53 KRAS SF3B1 WT1 BCOR IDH1 PHF6 RUNX1 TET2

Column: 41467_2021_27472_MOESM4_ESM.xlsx-Supplemental_Fig_1k-Unnamed_0; 41467_2021_27472_MOESM4_ESM.xlsx-Supplemental_Fig_1k-gene
Genes (25): PTPN11 KIT STAG2 KRAS RAD21 TET2 NRAS IDH2 SF3B1 IDH1 WT1 SRSF2 ASXL1 CBL EZH2 PHF6 NPM1 U2AF1 KMT2A DNMT3A TP53 BCOR GATA2 RUNX1 CEBPA

Column: 41467_2021_27472_MOESM4_ESM.xlsx-Supplemental_Fig_1l-m-Gene
Genes (104): IDH2 CLCA2 CNTNAP3B CSMD2 ADCY8 ACAN NAV3 MYO1A MAP2 EFCC1 STAG2 NALCN FER1L6 TENM2 ZFP42 SERPINI1 HUNK FLNB SLC4A2 DOCK4 RUNX1 EZH2 POLQ CCND3 NOTCH3 KCNJ6 FOXP1 THRAP3 PEAR1 IDH1 MPL KRAS TSHZ2 GPR156 IKZF1 DOCK6 U2AF1 KIT GRIK2 FREM1 SIDT2 PCSK5 KDM5B RAD21 NLRP1 TMC3 SMC1A TP53 SF3B1 XKR4 SRSF2 CEBPA CTCF CSF3R WT1 NPM1 YLPM1 DNMT3A BRCC3 KDM5C JAK2 SRCAP PUF60 PDGFRB STAG1 CCDC141 PTPN11 BRINP3 IZUMO1R CBLB SPEG FLT3 SETBP1 NRAS MYOM3 TET2 PDS5B ATM CYP4A11 SUZ12 CHD4 PCDH1 ARID2 SLAIN1 ETV6 ARHGEF10L NF1 MYC PLCE1 RIMS1 SDK1 SSC5D PHF6 MED13 NRXN3 FILIP1 CAMK1G GATA2 BMP2K BRWD3 NBEAL2 COL19A1 PXDNL EP300

Column: 41467_2021_27472_MOESM4_ESM.xlsx-Supplemental_Fig_2-Gene
Genes (25): NRAS TET2 JAK2 SRSF2 ASXL1 KRAS RUNX1 RAD21 WT1 IDH1 PHF6 BCOR NPM1 KIT CBL DNMT3A GATA2 IDH2 NF1 TP53 U2AF1 EZH2 STAG2 SF3B1 PTPN11

Column: 41467_2021_27472_MOESM4_ESM.xlsx-Supplemental_Fig_3e-Gene_1
Genes (21): DNMT3A U2AF1 KIT EZH2 TP53 ASXL1 KRAS WT1 IDH1 IDH2 SRSF2 NPM1 SF3B1 TET2 RUNX1 PTPN11 BCOR NRAS GATA2 STAG2 RAD21

Column: 41467_2021_27472_MOESM4_ESM.xlsx-Supplemental_Fig_3e-Gene_2
Genes (27): KMT2A NF1 KIT ASXL1 STAG2 JAK2 SF3B1 TP53 CBL SRSF2 ETV6 IDH2 NRAS EZH2 RAD21 KRAS IDH1 WT1 TET2 BCOR U2AF1 PTPN11 RUNX1 PHF6 GATA2 CEBPA DNMT3A

Column: 41467_2021_27472_MOESM4_ESM.xlsx-Supplemental_Fig_3f-Mutated_Gene; 41467_2021_27472_MOESM4_ESM.xlsx-Supplemental_Fig_3g-Mutated_Gene
Genes (7): NRAS DNMT3A TET2 PTPN11 RUNX1 TP53 CEBPA

Column: 41467_2021_27472_MOESM4_ESM.xlsx-Supplemental_Fig_4a-Gene
Genes (23): SRSF2 U2AF1 KIT IDH1 PTPN11 TP53 CEBPA SF3B1 DNMT3A WT1 EZH2 GATA2 KRAS PHF6 IDH2 ASXL1 NF1 TET2 NRAS CBL RAD21 ETV6 RUNX1

Column: 41467_2021_27472_MOESM4_ESM.xlsx-Supplemental_Fig_5-Gene
Genes (13): CEBPA RUNX1 IDH1 WT1 NRAS KRAS SRSF2 IDH2 ASXL1 DNMT3A TP53 PTPN11 TET2

Column: 41467_2021_27472_MOESM4_ESM.xlsx-Supplemental_Fig_9a-symbol
Genes (23): RAD21 TET2 RUNX1 ASXL1 IDH2 NRAS KRAS IDH1 U2AF1 NPM1 PTPN11 DNMT3A NF1 PHF6 BCOR TP53 CBL EZH2 SF3B1 JAK2 CEBPA SRSF2 GATA2
